Paper: PMC8387440
Gene lists read by software from the paper's tables and supplementary files (Rummagene). Names were converted to human gene symbols, whatever the organism studied; row order is not kept.

Column: 41523_2021_287_MOESM1_ESM.xlsx-Supplementary_Figure_1_Data-Unnamed_1
Caption: associated with any unexpected adverse events. All-cause adverse events of any grade occurred in **1**  Supplementary Data 1
Genes (13): ARID1B, ASXL1, ATR, BUB1B, CCND1, CDKN1A, CREBBP, FGFR1, MAP3K1, PIK3CA, PTEN, SMAD4, TP53

Column: 41523_2021_287_MOESM1_ESM.xlsx-Supplementary_Figure_3_Data-Unnamed_1
Caption: associated with any unexpected adverse events. All-cause adverse events of any grade occurred in **1**  Supplementary Data 1
Genes (10): ARID1A, B2M, CD274, CIITA, JAK1, JAK2, JAK3, PBRM1, PDCD1LG2, SMARCA4

Column: 41523_2021_287_MOESM1_ESM.xlsx-Figure_3_Data-Unnamed_1
Caption: associated with any unexpected adverse events. All-cause adverse events of any grade occurred in **1**  Supplementary Data 1
Genes (13): ARID1B, ASXL1, ATR, BUB1B, CCND1, CDKN1A, FGFR1, MAP3K1, PIK3CA, PTEN, SMAD4, SPEN, TP53

Column: 41523_2021_287_MOESM1_ESM.xlsx-Supplementary_Figure_4_Data-Unnamed_1
Caption: associated with any unexpected adverse events. All-cause adverse events of any grade occurred in **1**  Supplementary Data 1
Genes (13): ARID1A, ARID1B, B2M, CD274, CIITA, JAK1, JAK2, JAK3, PBRM1, PDCD1, PDCD1LG2, POLE, SMARCA4

Column: 41523_2021_287_MOESM1_ESM.xlsx-Supplementary_Figure_5_Data-Supplementary_Figure_5_Data
Caption: associated with any unexpected adverse events. All-cause adverse events of any grade occurred in **1**  Supplementary Data 1
Genes (329): ABHD16A, ACP2, ADAMTS7, ADAMTSL4, ADCY2, ADGRB3, AJM1, AKAP10, ALDH1B1, ALDOA, ANKRD18A, ANPEP, ARF5, ARF6, ARFGAP1, ARHGEF25, ARID1B, ARMC2, ASB5, ATP2B2, ATRN, BRSK1, C18orf63, C1orf50, CACNA1H, CACNG2, CAMKV, CAPRIN2, CC2D1A, CCKAR, CDC42BPB, CDH23, CEACAM8, CELF2, CEP63, CFAP46, CHIT1, CHRNA10, CHRNA6, CKAP5, CLIC5, CLPB, CLSTN1, CNKSR3, CNN2, COA8, COL5A1, COPZ2, COQ6, CPEB2, CREG1, CROT, CTNNA1, CTXN2, CYP4X1, CYTL1, DBH, DCDC1, DDX49, DES, DHRS2, DLGAP1, DMAP1, DNAH2, DNAH5, DNAH7, DNASE1, DNHD1, DOLPP1, DPEP1, DSCAM, DYM, DYNC2H1, DYNC2I1, DYSF, EFNB2, EFS, EP400, EPC2, EPHB6, ESRRG, EYA1, FADS1, FAM162B, FAT3, FBH1, FBN2, FBN3, FCGR3A, FGF14, FGF8, FGFR3, FLG, FNDC4, FOCAD, FOXM1, FREM2, FRYL, FSHR, FSTL1, GALNT5, GFAP, GHDC, GIMAP2, GIPC2, GJA3, GLP2R, GPD2, GPR17, GUSB, GYPB, HAAO, HAUS6, HECTD4, HERC1, HMCN1, HTRA1, IGDCC3, IGFN1, IL10RA, IL18R1, INPPL1, INSRR, ITGA1, ITGA8, ITGA9, ITGAX, ITGB2, ITIH1, IVL, KCNMB1, KDM7A, KIAA0232, KIAA1217, KIF15, KIF26A, KIT, KLHL17, KLK12, KPNA7, KRT74, KRTAP5-5, LAMA4, LAMC1, LINGO3, LIPN, LOXL1, LRP4, LRRC26, LRRK2, LTBP1, LY6H, MACF1, MAGI2, MAP3K21, MAP3K9, MARCO, MATK, MATR3, MED13L, MEFV, MFN1, MIOS, MMS22L, MRPL57, MT1M, MUC16, MYH7B, MYH8, MYT1, N4BP2L2, NAGLU, NALCN, NAV3, NEFH, NEK11, NEK4, NFATC2IP, NFS1, NHLH1, NHLH2, NKD2, NKX2-1, NOL9, NOS1AP, NR2C1, NTRK1, NXPH4, OBSCN, OLIG1, OPLAH, OR10R2, OR2B11, OR4C3, OR6P1, OR7E24, OR9G4, OTOG, OTOP1, P2RX6, PASK, PAX4, PCDHA1, PCDHA6, PCNX2, PCSK2, PDE6C, PDZD7, PIEZO1, PIGG, PIGH, PIK3CG, PIP5K1A, PITPNM1, PLEKHG1, PLK2, PLXNA2, PNPLA5, POLR1E, POLR2M, PPFIA2, PPP6R3, PRDM16, PRKCG, PRKN, PRR30, PRRC2C, PRSS35, PSMB4, PTPRZ1, PXDN, RANBP2, RAP1GDS1, RASSF3, RETREG1, RFC5, RFX6, RHBDF2, RIMBP2, RIOK3, ROS1, RPGRIP1L, RPRD2, RTKN2, RUFY1, RUVBL2, RYR2, SAMD7, SEC24B, SELENOI, SETDB1, SH3D19, SHISA6, SHKBP1, SLAMF1, SLBP, SLC22A13, SLC4A8, SLC5A5, SLIT1, SMAD6, SMOC2, SPATA46, SPOCK1, SPTA1, STAC, STAM2, STAT4, STIMATE, STX7, SWT1, SYNPO, SYT14, SYT8, TAS1R1, TAS1R3, TBKBP1, TCP11, TDRD6, TENM2, TENM3, TENM4, TEPSIN, TERT, TFR2, TGFBI, THBS3, TLN1, TMEM132A, TMEM132C, TMEM135, TMEM244, TNPO2, TP53, TRAPPC8, TRPM5, TRPM6, TRPV5, TTLL6, TTN, TUBGCP6, UBE2Q1, UCKL1, UNC93B1, USH2A, USP53, VASH2, VILL, XRCC6, YEATS2, YIPF4, ZBTB39, ZCCHC2, ZDHHC5, ZFP36L2, ZFP64, ZFPM1, ZNF251, ZNF254, ZNF420, ZNF534, ZNF536, ZNF572, ZNF592, ZNF646, ZNF721, ZNF727, ZNF99, ZSWIM6

Column: 41523_2021_287_MOESM1_ESM.xlsx-Plasma_biomarker_assoc_with_PFS-Plasma_biomarker_association_with_progression_free_survival_after_cabozantinib_plus_nivolumab_treatment_in_mTNBC_patients
Caption: associated with any unexpected adverse events. All-cause adverse events of any grade occurred in **1**  Supplementary Data 1
Genes (72): ADA, ADGRG1, ANGPT1, ANGPT2, ARG1, CA9, CCL17, CCL19, CCL20, CCL23, CCL3, CCL4, CD244, CD27, CD28, CD4, CD40, CD5, CD70, CD83, CD8A, CRTAM, CX3CL1, CXCL1, CXCL10, CXCL11, CXCL12, CXCL13, CXCL5, CXCL8, CXCL9, DCN, EGF, FASLG, FGF2, GZMA, GZMB, GZMH, HGF, ICOSLG, IL10, IL12RB1, IL13, IL15, IL18, IL2, IL33, IL4, IL5, IL6, IL7, KIR3DL1, KLRD1, LAG3, LAMP3, MMP12, MMP7, NCR1, NOS3, PDCD1, PGF, PTN, TEK, TNF, TNFRSF12A, TNFRSF21, TNFRSF4, TNFRSF9, TNFSF10, TNFSF12, TNFSF14, VEGFA
